Source: Rummagene, which extracts columns of genes from supplementary tables. Genes are given as human symbols even where the study used another organism, and not in the table's order.

Genes (482): AANAT, ABAT, ABCB7, ABHD4, ABT1, ACO1, ACO2, ACSF2, ACSL3, ACSS2, ADA, ADCK2, ADH5, ADIPOR1, ADSS2, AGL, AGXT, AHSA1, AKR7A2, ALDH1A2, ALDH3B1, ALDH5A1, ALG5, AMMECR1, AMN1, AMT, AQP8, ARHGDIA, ASS1, ATG12, ATG5, ATG7, ATIC, ATOX1, ATP5F1B, ATP5MC1, ATP7A, BCAT2, BCCIP, BIRC6, BLTP2, BOLA3, BRIX1, BTF3, BUB1, BUD23, BUD31, BYSL, C2orf76, CAT, CBR1, CBS, CCDC25, CCDC86, CCNB2, CCNC, CCNE1, CCT2, CCT6A, CDC123, CDC6, CDYL2, CEBPZ, CERS6, CFDP1, CHCHD4, CHMP2A, CIAO3, CIAPIN1, CLN3, CLPB, COPB2, COPS5, COQ10A, COX17, COX5A, COX5B, CPOX, CPS1, CPT2, CS, CSNK2A1, CTH, CTNS, CTPS1, CTSA, CYB5R3, CYC1, CYCS, CYGB, CZIB, DBNL, DBR1, DCAF13, DCPS, DCTD, DDX24, DDX27, DDX31, DDX54, DDX56, DERL2, DHX37, DNA2, DNAJA3, DNAJB5, DNAJC21, DNAJC24, DOHH, DPH1, DPH2, DRG1, DUS1L, DUS2, DUS3L, DXO, EBNA1BP2, EDF1, EEF1A1, EIF1AY, EIF2A, EIF5A, ELOVL1, EMC4, ENO1, ERCC3, ERO1B, ESF1, ETNPPL, EXOG, EXOSC1, EXOSC10, EXOSC4, EXOSC5, FA2H, FAHD1, FAU, FBXW11, FDPS, FECH, FIS1, FLAD1, FMO5, FTSJ3, GABARAPL2, GALK2, GALM, GAPDH, GBE1, GBF1, GCK, GCLC, GCSH, GDAP1L1, GFM2, GLDC, GLIPR2, GLRX2, GLRX3, GLUL, GNL2, GNPNAT1, GOLT1B, GPD2, GPLD1, GPX4, GRAMD1B, GRHPR, GRPEL1, GRWD1, GSK3B, GSR, GYG1, GYS1, H2AX, H2AZ2, H4C11, HACL1, HAGH, HAO1, HDDC2, HEATR1, HIRA, HMGCS2, HORMAD1, HSP90AB1, HSPA1A, HSPA5, HSPBP1, HSPH1, HTATIP2, IBA57, IDH2, IDH3B, IMP4, IMPA1, IPO4, ISCU, KCNAB2, KDM4C, KRI1, KYAT1, LBR, LCMT1, LDHD, LIPT2, LMAN1, LPCAT3, LSM2, LSM5, LTV1, MAK16, MAN1A2, MAN2C1, MAST1, MAT2A, MDH2, ME3, MEF2A, MINPP1, MOCS3, MPC2, MRPL13, MRS2, MSMO1, MSRA, MVD, MYBBP1A, NAA20, NAA25, NAF1, NAGK, NAGS, NCBP1, NDOR1, NF1, NFX1, NFYB, NGDN, NIFK, NLE1, NMNAT3, NMRK1, NOB1, NOC2L, NOC4L, NOL10, NOL9, NOP10, NOP14, NOP2, NOP53, NOP9, NOS1, NPEPPS, NSDHL, NSUN5, NTHL1, NUBP2, NUDT5, NUDT7, NVL, OAT, OSBPL5, OTUD6B, OVOL1, PAK1IP1, PAPSS2, PBDC1, PBLD, PC, PCCA, PDIA6, PDPK1, PEMT, PEPD, PEX7, PGD, PGGHG, PGK1, PGLS, PGM1, PGRMC2, PHGDH, PIGF, PIGL, PKM, PKNOX2, PLA2G4A, PLRG1, PM20D1, PNO1, PNPLA7, POLH, POLR1E, POLR1H, POLR2H, POLR2I, POLR3GL, POLR3K, POP1, PPA1, PPP1R2, PPP1R3B, PPP1R7, PPP6R2, PRC1, PRDX1, PRDX5, PRDX6, PRELID1, PRELID3B, PRODH, PSMD13, PSMD6, PTGR2, PTGR3, PUM3, PUS1, PWP1, PYGB, QARS1, RAB11B, RAB6A, RABGGTA, RAD21, RAPGEF2, RAPGEF4, RARS2, RBM19, RBM28, RBMS2, RBMX2, RCE1, RCL1, REXO4, RFC3, RHCG, RHOA, RHOT1, RIOK1, RIOK2, RNASEH1, RNF14, RPF1, RPF2, RPL11, RPL21, RPL24, RPL35A, RPL4, RPLP0, RPLP1, RPLP2, RPRD1B, RPS12, RPS14, RPS15A, RPS20, RPS21, RPS8, RPS9, RPSA, RRM1, RRM2, RRN3, RRP12, RRP1B, RRP8, RRP9, RRS1, RTN1, RWDD1, SBDS, SC5D, SDAD1, SDHA, SDHB, SDHC, SDS, SEC14L2, SEC31A, SEC63, SEL1L, SELENOO, SGTA, SH3KBP1, SHMT2, SIGMAR1, SLC10A7, SLC11A2, SLC15A4, SLC16A3, SLC20A1, SLC25A1, SLC25A10, SLC25A3, SLC25A38, SLC25A4, SLC2A1, SLC2A13, SLC35D1, SLC35F5, SLC39A1, SLC39A7, SLC3A1, SLC44A2, SLC75A1, SLC7A4, SLC7A8, SLMAP, SNRPA, SOD1, SORD, SPHK2, SRP19, SRP72, SUB1, SUCO, SURF6, SYMPK, TACO1, TALDO1, TARBP1, TENT4B, TEX10, TFIP11, THUMPD1, TMEM165, TMLHE, TPK1, TPRKB, TRMT1, TRMT11, TRMT2B, TRMT44, TRMT5, TSR1, TSR2, TSTD1, TTC39C, TXN, UBA2, UBC, UBE2D3, UBE2H, UCKL1, UGP2, UPRT, UQCRFS1, URB1, UTP11, UTP20, UTP23, UTP25, UTP3, UTP4, VBP1, VCP, VPS25, VPS28, VTI1A, WDR12, WDR18, WDR3, WDR36, WDR4, WDR43, WDR44, WDR45B, WDR6, WDR74, WDR75, WDR76, WDR82, XPR1, XRCC6, ZC3H15, ZFAND1, ZFP36L1, ZNF622, ZPR1
Column: pgen.1000053.s003.xls-Fold_change_and_p-values-Unnamed_3
Caption: K-means clustering identified six distinct groups of genes (Figure 2, **Table S1**)  Fold-change, level of significance (p-values) and human orthologs for differentially expressed genes. The values of the clusters indicated in this table correspond to the information presented in Figure 2. Fold change and p-values were from three pairs of biological replicates and dye swap and were calculated using the Rosetta Resolver error model and error-weighted averaging method. Ensenbl gene identifiers and gene names known human orthologs of the differentially expressed yeast genes are presented.(0.82 MB XLS)  Click here for additional data file

Genes (480): AANAT, AATF, ABAT, ABCB7, ABHD4, ABT1, ACACA, ACO1, ACO2, ACSL3, ACSS2, ADA, ADCK2, ADH5, ADIPOR1, ADSL, ADSS2, AGL, AGXT, AHSA1, AKR7A2, ALDH1A2, ALDH3B1, ALDH5A1, ALG5, AMMECR1, AMN1, AMT, AQP8, ARHGDIA, ASS1, ATG12, ATG5, ATG7, ATIC, ATOX1, ATP5F1B, ATP5MC1, ATP7A, BCAT2, BCCIP, BIRC6, BLTP2, BOLA3, BOP1, BRIX1, BTF3, BUB1, BUD23, BUD31, BYSL, CAT, CBR1, CBS, CCDC25, CCDC86, CCNB2, CCNC, CCNE1, CCT2, CCT6A, CDC123, CDC6, CDYL2, CEBPZ, CERS6, CFDP1, CHCHD4, CHMP2A, CIAO3, CIAPIN1, CLN3, CLPB, COPB2, COPS5, COQ10A, COX17, COX5A, COX5B, CPOX, CPS1, CPT2, CS, CSNK2A3, CTH, CTNS, CTPS1, CTSA, CUX1, CYB5R3, CYC1, CYCS, CYGB, CZIB, DBNL, DBR1, DCAF13, DCPS, DCTD, DDX24, DDX27, DDX31, DDX54, DDX56, DERL2, DHX37, DNA2, DNAJA3, DNAJB5, DNAJC24, DOHH, DPH1, DPH2, DRG1, DUS1L, DUS2, DUS3L, DXO, EBNA1BP2, EDF1, EEF1A1, EIF1AY, EIF2A, EIF5AL1, ELOVL1, EMC4, ENO1, ERCC3, ERO1B, ESF1, ETNPPL, EXOG, EXOSC1, EXOSC10, EXOSC4, EXOSC5, FA2H, FAHD1, FAU, FBXW11, FDPS, FECH, FIS1, FLAD1, FMO5, FTSJ3, GABARAPL2, GALK2, GALM, GAPDH, GBE1, GBF1, GCK, GCLC, GCSH, GDAP1L1, GFM2, GLDC, GLIPR2, GLRX2, GLRX3, GLUL, GNL2, GNPNAT1, GOLT1B, GPD2, GPLD1, GPX4, GRAMD1B, GRHPR, GRPEL1, GRWD1, GSK3B, GSR, GYG1, GYS1, H2AX, H2AZ2, H3-3B, HACL1, HAGH, HAO1, HDDC2, HEATR1, HGH1, HIRA, HMBS, HMGCS2, HORMAD1, HSP90AB1, HSPA5, HSPH1, HTATIP2, IBA57, IDH2, IDH3B, IMP4, IMPA1, IPO4, ISCU, KCNAB2, KDM4C, KRI1, KYAT1, LBR, LCMT1, LDHD, LMAN1, LPCAT3, LSM14A, LSM2, LSM5, LTV1, MAK16, MAN1A2, MAN2C1, MAST1, MAT2A, MDH2, ME3, MEF2A, MINPP1, MOCS3, MPC2, MRPL13, MRS2, MSMO1, MSRA, MT-ATP6, MT-CO1, MVD, MYBBP1A, NAA25, NAGK, NAGS, NCBP1, NDOR1, NF1, NFS1, NFX1, NFYB, NGDN, NIFK, NLE1, NMNAT3, NMRK1, NOB1, NOC2L, NOC4L, NOL10, NOL12, NOL9, NOP10, NOP14, NOP9, NOS1, NPEPPS, NSDHL, NSUN5, NTHL1, NUBP2, NUDT5, NVL, OAT, OSBPL5, OTUD6B, OVOL1, PAK1IP1, PAPSS2, PBDC1, PBLD, PC, PCCA, PDIA6, PDPK1, PEMT, PEPD, PEX7, PGD, PGGHG, PGK1, PGLS, PGM1, PGRMC2, PHGDH, PI4K2A, PIGF, PIGL, PIGW, PKM, PKNOX2, PLA2G4A, PLRG1, PNO1, PNPLA7, POLH, POLR1E, POLR1H, POLR2H, POLR2I, POLR3GL, POLR3K, POP1, PPA1, PPP1R2, PPP1R3B, PPP1R7, PPP6R2, PRC1, PRDX1, PRDX5, PRDX6, PRELID1, PRELID3B, PRODH, PSMD13, PSMD6, PTGR2, PTGR3, PUM3, PUS1, PWP1, PWP2, PYGB, RAB11B, RAB6C, RABGGTA, RAD21, RAPGEF2, RAPGEF4, RARS2, RBM19, RBM28, RBMS2, RBMX2, RCE1, RCL1, REXO4, RFC3, RHCG, RHOA, RHOT1, RIOK1, RIOK2, RNASEH1, RNF14, RPF1, RPF2, RPL11, RPL21, RPL24, RPL35A, RPL4, RPLP0, RPLP1, RPLP2, RPRD1B, RPS12, RPS14, RPS15A, RPS18, RPS20, RPS21, RPS8, RPS9, RRM1, RRM2, RRN3, RRP12, RRP1B, RRP8, RRP9, RRS1, RTN1, RWDD1, SBDS, SC5D, SDAD1, SDHA, SDHB, SDHC, SDS, SEC14L2, SEC31A, SEC63, SEL1L, SGTA, SH3KBP1, SHMT2, SIGMAR1, SLC10A7, SLC11A2, SLC15A4, SLC16A3, SLC20A1, SLC25A1, SLC25A10, SLC25A3, SLC25A38, SLC25A4, SLC2A1, SLC2A13, SLC35D1, SLC35F5, SLC39A1, SLC39A7, SLC3A1, SLC44A2, SLC7A4, SLC7A8, SLMAP, SNRPA, SOD1, SORD, SPHK2, SRP19, SRP72, SRXN1, SUB1, SUCO, SURF6, SYMPK, TACO1, TALDO1, TARBP1, TENT4B, TEX10, TFIP11, THUMPD1, TMEM165, TMLHE, TPK1, TPRKB, TRMT1, TRMT11, TRMT2B, TRMT44, TRMT5, TSR1, TSR2, TTC39C, TXN, UBC, UBE2D3, UBE2H, UCKL1, UGP2, UPRT, URB1, UTP11, UTP20, UTP23, UTP25, UTP3, UTP4, VBP1, VCP, VPS25, VPS28, VTI1A, WDR12, WDR18, WDR3, WDR36, WDR4, WDR43, WDR44, WDR45B, WDR6, WDR74, WDR75, WDR76, WDR82, XPR1, XRCC6, ZC3H15, ZFAND1, ZFP36L1, ZNF622, ZPR1
Column: pgen.1000053.s003.xls-Fold_change_and_p-values-Unnamed_4

Paper: PMC2278374
